Paper: PMC8867070
Source: Rummagene, which extracts columns of genes from supplementary tables. Genes are given as human symbols even where the study used another organism, and not in the table's order.

Column: Table_4.xlsx-Sheet1-Unnamed_1
Caption: Click here for additional data file
Genes (395): AARS2 AASDH ABCA3 ABCB6 ACER3 ACO1 ACP2 ADAT1 ADGRG5 AFAP1L1 AFDN AFF1 AGFG2 AGK AGRN AHNAK AK2 ANKLE1 APBA2 APH1B APOL3 ARFGAP2 ARFGEF2 ARMC10 ARMC8 ARRB1 ASTN2 ATAD3A ATG16L2 ATG9A ATOSB ATP10D ATP13A3 ATP9A AVPR2 B2M B3GNT3 B3GNT9 BAIAP2 BATF3 BCL2L1 BCL2L14 BCO2 BMP1 BMPER BOK BOLA3 BRD1 BRD3 BRPF3 C2 C2CD2 CAB39L CABLES2 CACFD1 CACNB3 CALCOCO1 CANX CAPN2 CCND3 CCNG1 CCP110 CCR9 CCSER1 CD27 CD34 CD4 CD5 CD93 CDC40 CDC42EP1 CDC42EP3 CDIP1 CDKN1A CDON CEBPD CERK CHMP4C CHST14 CISH CLCN7 CLDN4 CNDP2 CNRIP1 CNTFR COQ8A CORO1C CPQ CREB3L1 CREG1 CRTAM CSE1L CSNK1D CSRP1 CTSB CTSC CUX1 CXCL12 CXCR3 CYB561 CYB561A3 CYTH3 DAD1 DCHS1 DCUN1D4 DDIT4 DEF8 DGKA DKK3 DNASE1L1 DNMBP DOCK1 DRAM1 DRAM2 DVL1 EFEMP2 EFNB1 EFNB3 EGFL7 EIF2AK1 ELMO2 EMILIN2 ENTPD6 EOMES EPHX2 ERBB2 ERF ERG ERLIN1 EVA1B EVA1C EXOC3L2 F11R FAM149A FBXO25 FLNB FLOT2 FOSL2 FOXO3 FOXO4 FSCN1 FXYD6 GAA GAB3 GABARAPL1 GABBR1 GALNT16 GAS7 GATB GDPD5 GFI1 GGA2 GGA3 GIMAP7 GINS4 GLRX GNPNAT1 GON4L GOT1 GPBP1 GPC4 GPR132 GPR153 GRAP GRIA3 GTPBP4 GUCY1B1 HFE HOPX HSPA12B HUWE1 ICE1 ID2 IGF2R IGSF1 IL4R INPP4A INPP5B INSIG1 INTS3 IQSEC2 ITPKC JAK1 JMJD6 KANK4 KCND1 KDM3A KDM3B KDM5B KDM6B KITLG KLF4 L1CAM LAMP2 LGI4 LRP4 LRPAP1 LRRC1 LRRC8A LRRN2 LSP1 MAGOHB MAMLD1 MAN2B1 MAP3K4 MAP3K6 MBOAT1 MBP MCF2L MCM10 MCOLN1 MDFI MEIS3 MET MFAP2 MGAT1 MGRN1 MGST2 MKLN1 MKNK1 MKRN2 MME MRC2 MRO MRPS22 MTMR1 NAGA NAPRT NCSTN NECAP1 NECTIN2 NELL2 NFKBIA NGFR NID1 NMNAT2 NOC4L NOD1 NOM1 NR1D1 NSMF NTRK3 NUMBL OLFML3 P3H2 P3H3 PAK1 PALM PAOX PBX4 PDZRN4 PEX5 PFKFB2 PHLDB1 PHRF1 PIAS4 PIEZO1 PIK3C2B PIK3R1 PITRM1 PLCXD3 PLD4 PLEC PLEK PLEKHA4 PLEKHG5 PNRC2 POFUT2 PPIF PPP1R14A PPT1 PRC1 PREX1 PRPF4 PSTPIP2 PTK7 PTPN1 PTPRS PTTG1IP RAB10 RAB20 RAB22A RAB3IL1 RAB7B RAD18 RALGDS RAP2A RASGRP1 RASL12 RCN3 RECQL5 RET RFX5 RGL1 RGS14 RITA1 RMND5A RNF122 RNF141 RNF41 ROBO4 RPS6KA5 RTN4RL1 SCAMP4 SCML4 SCN1B SEMA4F SETD5 SGSM2 SH3GL1 SH3KBP1 SHC1 SHE SIRAL1 SIT1 SLC12A7 SLC19A1 SLC25A35 SLC29A3 SLC31A2 SLC38A7 SLC46A1 SLC6A12 SLC6A9 SLC7A10 SLC7A5 SNX9 SOD2 SPECC1L SPRYD4 SRRT SSR2 STAB2 STAR STOM STX17 STX6 STYK1 SUN2 SYK SYNGR1 TACC2 TAP2 TAPBPL TBC1D17 TBC1D22B TBC1D9 TBC1D9B TCEA2 TCN2 TEAD2 TEAD3 TFR2 TGFB1 TGFB1I1 THEM6 TM4SF1 TMBIM1 TMEM200B TMEM43 TMEM44 TMEM86A TNFRSF11A TNFRSF1B TNIP1 TPM2 TPRKB TRIM10 TRIM65 TRIP12 TRIP6 TRIQK TRMT61A TRPM7 TSPAN33 TSPAN7 TXNL4B TYROBP UBE2H UBFD1 ULK2 UVSSA VAT1 VAV1 VIPR1 VPS37B VWA5A WASF1 WDR91 WSB2 ZC3H12D ZMYND11 ZNF526 ZNF740 ZYG11B
